Gene lists read by software from the paper's tables and supplementary files (Rummagene). Names were converted to human gene symbols, whatever the organism studied; row order is not kept.

Genes (19): BMP2, BMP4, BMPR1A, BMPR1B, BMPR2, CHRD, FOXL2, GREM1, GREM2, ID2, INHBA, LGR5, NOG, NR2F2, RPL32, SMAD1, SMAD5, SMAD6, SMAD7
Column: supp_gaw044_BMP_Antagonists_Paper_Suppl_Tables.docx-0-Gene
Caption: Supplementary Data

Paper: PMC5013871
